Paper: PMC10283510
Source: Rummagene, which extracts columns of genes from supplementary tables. Genes are given as human symbols even where the study used another organism, and not in the table's order.

Column: SC-014-D3SC01367G-s001.pdf-0-Page_No
Genes (10): HTR1E RPS13 RPS17 RPS18 RPS19 RPS20 RPS21 RPS23 RPS27 RPS5
